Gene lists read by software from the paper's tables and supplementary files (Rummagene). Names were converted to human gene symbols, whatever the organism studied; row order is not kept.

Genes (6): F2 ATP5PF F5 F8 F7 F3
Column: main.nxml--Feature_code
Caption: each group of data (i.e. Aβ+ and Aβ−), with different training and testing subsets. **Table 1**  Eight features chosen by sequential feature selectionF1F2F3F4F5F6F7F8

Paper: PMC6804547
